Source: Rummagene, which extracts columns of genes from supplementary tables. Genes are given as human symbols even where the study used another organism, and not in the table's order.

Genes (28): AIFM1, ATG12, ATG14, ATG5, CSNK2A2, CSNK2B, FUNDC1, LONP1, MAP1LC3A, MAP1LC3B, MFN1, MFN2, PGAM5, PINK1, PRKN, RPS27A, SQSTM1, SRC, TIMM8A, TOMM20, TOMM22, TOMM40, TOMM70, UBA52, UBB, UBC, ULK1, VDAC1
Column: 41598_2025_10847_MOESM7_ESM.xlsx-PCD-related_genes-mitoptosis

Genes (6): CDCP1, CLU, IL1RAP, ITGA3, PBK, PLAU
Column: 41598_2025_10847_MOESM8_ESM.xlsx-Sheet1-Intercept

Paper: PMC12254473 (part 4 of 4)
